Paper: PMC10897489 (part 1 of 4)
Gene lists read by software from the paper's tables and supplementary files (Rummagene). Names were converted to human gene symbols, whatever the organism studied; row order is not kept.

Column: 44319_2023_43_MOESM2_ESM.xlsx-Fig_1B-id; 44319_2023_43_MOESM2_ESM.xlsx-Fig_1B-id_mapped; 44319_2023_43_MOESM2_ESM.xlsx-Fig_1B-id_concat
Genes (1527): AAK1, AAMDC, AARS1, ABCE1, ABCF1, ABCF2, ABI1, ABRAXAS2, ACACA, ACAT1, ACAT2, ACBD3, ACIN1, ACLY, ACOT7, ACP1, ACTL6A, ACTN1, ACTN4, ACTR1A, ACTR2, ADAR, ADD1, ADD2, ADD3, ADI1, ADNP, ADRM1, AFDN, AFG2A, AFG2B, AFG3L2, AGK, AHCY, AHNAK, AHSA1, AIFM1, AIMP1, AIMP2, AIP, AK2, AKAP1, AKAP8, AKAP8L, AKR1B1, ALDH18A1, ALDH3A2, ALDH7A1, ALDOA, ALKBH4, ALKBH5, ALYREF, ANAPC5, ANAPC7, ANK3, ANKFY1, ANLN, ANP32A, ANP32B, ANXA11, ANXA5, ANXA6, AP1B1, AP1G1, AP1M1, AP2A1, AP2B1, AP2M1, AP3B1, AP3D1, API5, APOBEC3C, APOL2, APPL1, APRT, AQR, ARCN1, ARGLU1, ARHGAP17, ARHGDIA, ARHGEF1, ARHGEF2, ARHGEF7, ARID1A, ARID2, ARID3A, ARID3B, ARL6IP4, ARMC6, ARPC1A, ARPC3, AS3MT, ASCC3, ASNS, ATAD3A, ATAD3B, ATIC, ATOX1, ATP1B3, ATP2A2, ATP5F1A, ATP5F1B, ATP5F1C, ATP5ME, ATP5MG, ATP5PB, ATP5PO, ATP6V1A, ATP6V1B2, ATP6V1H, ATXN10, ATXN2, ATXN2L, AUP1, AURKB, BABAM1, BAG2, BAG3, BAG4, BASP1, BCAP31, BCAS2, BCCIP, BCLAF1, BCR, BLM, BOP1, BPTF, BRAT1, BRCC3, BRIX1, BSG, BUB3, C1QBP, C1orf35, C8orf33, CACYBP, CAD, CALD1, CALR, CALU, CAMK2G, CAND1, CANX, CAP1, CAPRIN1, CAPZA1, CAPZA2, CAPZB, CARHSP1, CARM1, CARS1, CASP3, CBR1, CBS, CBX3, CCAR1, CCAR2, CCDC47, CCDC6, CCNT1, CCS, CCT2, CCT3, CCT4, CCT5, CCT6A, CCT7, CCT8, CDC23, CDC27, CDC37, CDC42, CDC42BPB, CDC5L, CDC7, CDC73, CDK12, CDK2, CDK4, CDK5, CDK5RAP1, CDK9, CDKN2AIP, CEBPZ, CELF1, CEP170, CFL1, CHAF1B, CHCHD3, CHD4, CHD8, CHEK1, CHERP, CHLSN, CHMP1A, CHORDC1, CHTF18, CHTOP, CIP2A, CISD3, CIT, CKAP4, CKAP5, CKB, CLIC1, CLINT1, CLPB, CLTA, CLTB, CLTC, CLUH, CMSS1, CNN3, CNOT1, CNOT2, CNOT6, CNP, COA3, COA7, COASY, COG1, COPA, COPB1, COPB2, COPE, COPG1, COPG2, COPS4, COPS6, COPS7A, CORO1C, COX17, COX4I1, COXFA4, CPD, CPNE1, CPSF1, CPSF2, CPSF3, CPSF6, CPSF7, CPVL, CREBBP, CRKL, CRNKL1, CS, CSDE1, CSE1L, CSK, CSNK1E, CSNK2A2, CSRP2, CSTB, CSTF1, CSTF2, CSTF3, CTBP2, CTDP1, CTH, CTNND1, CTPS1, CTPS2, CTR9, CTSB, CTSD, CTTN, CUL1, CUL2, CWC15, CWF19L1, CYC1, CYFIP1, DAP3, DARS1, DBN1, DCAF8, DCD, DCP1A, DCP1B, DCTN2, DCTPP1, DCUN1D5, DDB1, DDOST, DDX1, DDX10, DDX17, DDX20, DDX21, DDX23, DDX24, DDX27, DDX41, DDX42, DDX46, DDX47, DDX5, DDX50, DDX52, DDX54, DDX56, DDX6, DFFA, DHX15, DHX16, DHX30, DHX9, DIABLO, DIAPH1, DIDO1, DIS3, DKC1, DLAT, DLD, DLST, DMAP1, DNAAF5, DNAJA1, DNAJA2, DNAJA3, DNAJB1, DNAJB6, DNAJC10, DNAJC7, DNAJC8, DNM1L, DNM2, DNMT1, DNPEP, DNPH1, DOCK7, DPM1, DPP9, DPYSL2, DPYSL3, DPYSL5, DRG1, DSG1, DSG2, DSP, DSTN, DTL, DUT, DVL2, DYNC1H1, DYNC1I2, DYNC1LI1, DYNC2H1, EBNA1BP2, EDC3, EDC4, EEF1B2, EEF1D, EEF1G, EEF2, EFTUD2, EHMT1, EIF2AK2, EIF2AK4, EIF2B3, EIF2B4, EIF2B5, EIF2S1, EIF2S2, EIF3A, EIF3B, EIF3D, EIF3E, EIF3F, EIF3G, EIF3H, EIF3I, EIF3J, EIF3K, EIF3L, EIF4A1, EIF4A3, EIF4B, EIF4E, EIF4G1, EIF4G2, EIF4H, EIF5B, EIF6, ELAVL1, ELOB, ELOC, ELP1, ELP3, EMD, EML4, ENAH, ENO1, ENY2, EPB41, EPB41L2, EPB41L3, EPB41L5, EPPK1, EPRS1, ERCC2, ERCC3, ERH, ERLIN1, ERLIN2, ERP29, ERP44, ESD, ESYT1, ESYT2, ETFA, ETFB, EWSR1, EXOC3, EXOC4, EXOC6, EXOC8, EXOSC1, EXOSC10, EXOSC4, EXOSC5, EXOSC7, EXOSC9, EZR, FABP5, FAF1, FAF2, FAM120A, FANCI, FARSA, FARSB, FASN, FASTKD4, FBL, FBXL3, FBXO22, FBXO3, FDPS, FEN1, FHL1, FIGNL1, FKBP10, FKBP4, FKBP8, FLII, FLNA, FLNB, FLNC, FLOT1, FLOT2, FLYWCH2, FMR1, FN3KRP, FNDC3A, FOXK1, FRG1, FTSJ3, FUBP1, FUBP3, FXR1, FXR2, G3BP1, G3BP2, GADD45GIP1, GAK, GANAB, GAPDH, GAPVD1, GART, GATAD2A, GATAD2B, GBF1, GCAT, GCN1, GDI2, GEMIN4, GEMIN5, GET3, GFPT1, GIGYF2, GLG1, GLO1, GLOD4, GLRX3, GLUL, GMDS, GMPPA, GMPS, GNAS, GNB1, GNB1L, GNL3, GOLGA4, GOLM2, GPATCH4, GPHN, GPN1, GPS1, GPX1, GPX4, GRB2, GRWD1, GSTM3, GSTP1, GTF2I, GTF3C1, GTF3C2, GTF3C3, GTF3C4, GTF3C5, GTPBP1, GTPBP4, H1-0, H1-10, H1-2, H4C1, HACD3, HACL1, HACL2, HADHA, HADHB, HAGH, HAUS1, HAUS3, HAUS5, HAX1, HCFC1, HDAC1, HDAC2, HDAC6, HDGF, HDHD5, HDLBP, HELZ, HGH1, HINT1, HK1, HK2, HMGB2, HMGN2, HMOX1, HNRNPA0, HNRNPA2B1, HNRNPA3, HNRNPAB, HNRNPD, HNRNPDL, HNRNPF, HNRNPH1, HNRNPH2, HNRNPH3, HNRNPK, HNRNPL, HNRNPM, HNRNPR, HNRNPU, HNRNPUL1, HPRT1, HPS6, HSD17B10, HSD17B4, HSDL1, HSDL2, HSP90AA1, HSP90AB1, HSP90B1, HSPA2, HSPA4, HSPA4L, HSPA5, HSPA6, HSPA8, HSPA9, HSPB1, HSPB8, HSPBP1, HSPD1, HSPE1, HSPH1, HTATSF1, HTT, HUWE1, IARS1, IBA57, IDH2, IDH3A, IDH3B, IGBP1, IGF2BP1, IGF2BP2, IGF2BP3, IGF2R, IK, ILF2, ILF3, ILK, IMMT, IMPDH2, INA, INPPL1, INTS13, INTS3, IPO5, IPO9, IQGAP1, IQGAP2, IQGAP3, IQSEC1, IRAK1, IRS4, ISCU, JUP, KARS1, KATNB1, KDM1A, KDM3B, KHDRBS1, KHSRP, KIF11, KIF1A, KIF23, KIF2A, KIF2C, KIF4A, KIF5B, KIFC1, KLC1, KPNA2, KPNB1, KPRP, KRI1, KRT18, KTN1, LANCL1, LANCL2, LARP1, LARP4B, LARS1, LAS1L, LBR, LCMT2, LDHA, LDHB, LGALS7, LIG3, LLGL1, LMAN1, LMNA, LMNB1, LMNB2, LONP1, LRBA, LRCH2, LRCH3, LRP1, LRPPRC, LRRC40, LRRC47, LRRC59, LSM12, LSM14A, LSM4, LTA4H, LUC7L2, LUC7L3, LYAR, LYPLA2, MACROH2A1, MACROH2A2, MAD2L1, MAEA, MAGED1, MAGED2, MAP1B, MAP1S, MAP2K2, MAP4, MAP4K4, MAP7, MAPRE2, MARCKS, MARCKSL1, MAT2A, MATR3, MBD3, MCCC2, MCM10, MCM2, MCM3, MCM4, MCM5, MCM6, MCM7, MCMBP, MDC1, MDH1, MDH2, MDN1, MED1, MED16, MED17, MEPCE, METAP2, METTL3, MGMT, MID1, MIF, MKRN2, MLF2, MMS19, MOGS, MOV10, MPP2, MPRIP, MRE11, MRPL11, MRPL15, MRPL37, MRPL38, MRPL39, MRPL48, MRPS16, MRPS22, MRPS23, MRPS26, MRPS27, MRPS31, MRPS5, MRPS7, MRTO4, MSH2, MSH6, MSRB2, MSRB3, MTA1, MTA2, MTCH1, MTCH2, MTDH, MTHFD1, MTHFD1L, MTHFD2, MTPN, MTR, MTREX, MYBBP1A, MYCBP, MYCBP2, MYEF2, MYH10, MYH14, MYH9, MYL6, MYO18A, MYO1B, MYO6, NAA10, NAA15, NACA, NAMPT, NAP1L1, NAP1L4, NASP, NAT10, NBN, NCAPD2, NCAPG, NCAPG2, NCAPH, NCBP3, NCKAP1, NDRG1, NDUFA13, NDUFA5, NDUFA6, NDUFA8, NDUFAF4, NDUFB4, NDUFS1, NDUFS2, NEDD1, NEFM, NEK9, NELFB, NF1, NFXL1, NISCH, NKAP, NKRF, NKTR, NMT1, NOB1, NOC2L, NOC3L, NOC4L, NOL9, NOLC1, NONO, NOP2, NOP56, NOP58, NPEPPS, NPM1, NPM3, NSA2, NSUN2, NT5C3B, NT5DC2, NTPCR, NUCLEOLIN, NUDC, NUDCD3, NUDT16L1, NUFIP2, NUMA1, NUP107, NUP133, NUP153, NUP155, NUP160, NUP205, NUP210, NUP214, NUP37, NUP50, NUP54, NUP88, NUP93, NUP98, NXF1, OAT, OCRL, OGFR, OGT, OPA1, OSBP, OSBPL8, OTUD4, P4HA1, P4HA2, P4HB, PA2G4, PAAF1, PABPC4, PABPN1, PACSIN2, PAF1, PAICS, PALLD, PANK4, PAPOLA, PARK7, PARP1, PAXIP1, PBDC1, PBK, PBRM1, PCBP1, PCMT1, PCNA, PDCD11, PDCD2L, PDCD6IP, PDHA1, PDHB, PDHX, PDIA3, PDIA4, PDIA6, PDLIM5, PDS5A, PDS5B, PDXDC1, PEF1, PELO, PELP1, PES1, PFAS, PFDN2, PFDN6, PFKL, PFKM, PFKP, PFN1, PFN2, PGAM1, PGAM5, PGD, PGK1, PGLS, PHB1, PHB2, PHF3, PHF5A, PHGDH, PHKA1, PIN1, PITHD1, PITPNB, PITRM1, PKM, PKN2, PKP2, PLCG1, PLEC, PLOD1, PLPBP, PLRG1, PLS3, PM20D2, PML, PMPCB, PNN, POGZ, POLA1, POLA2, POLD1, POLDIP2, POLDIP3, POLE, POLR1B, POLR1C, POLR1E, POLR2A, POLR2B, POLR2E, POLR2H, POLR3A, POLR3E, POLRMT, PPA1, PPAT, PPFIA1, PPHLN1, PPIA, PPIB, PPIG, PPIL4, PPM1G, PPP1CB, PPP2R1A, PPP2R2A, PPP3CA, PPP6C, PPP6R3, PPT1, PRDX1, PRDX2, PRDX3, PRDX4, PRDX5, PRDX6, PREB, PRIM1, PRIM2, PRKAR2A, PRKCSH, PRKDC, PRMT1, PRMT3, PRMT5, PRP4K, PRPF19, PRPF31, PRPF38A, PRPF4, PRPF40A, PRPF6, PRPF8, PRPS1, PRRC2C, PSAT1, PSMA1, PSMA2, PSMA3, PSMA4, PSMA5, PSMA6, PSMA7, PSMB1, PSMB2, PSMB4, PSMB5, PSMB6, PSMC1, PSMC2, PSMC3, PSMC4, PSMC5, PSMC6, PSMD1, PSMD10, PSMD11, PSMD12, PSMD13, PSMD14, PSMD2, PSMD3, PSMD4, PSMD6, PSMD7, PSMD8, PSME1, PSME3, PTBP1, PTGES3, PTK2, PTMA, PTPN11, PTPN13, PTPN23, PTPRF, PUF60, PUM1, PURA, PUSL1, PYCR1, PYCR2, PYGL, QKI, QPRT, QRICH1, RAB3GAP1, RAB3GAP2, RABGAP1, RABL6, RACK1, RAD21, RAD23B, RAD50, RADX, RAE1, RAF1, RALGAPB, RALY, RAN, RANBP1, RANBP2, RANGAP1, RARS1, RAVER1, RBBP4, RBBP7, RBM12, RBM14, RBM22, RBM25, RBM26, RBM28, RBM39, RBM8A, RBMX, RBX1, RCC2, RCHY1, RCN1, RCN2, RDH13, RECQL, RELA, RFC1, RFC2, RFC3, RFC5, RHOT2, RIF1, RING1, RIOX2, RIPK1, RNASEH2A, RNF126, RNF213, RNF5, RNGTT, RNH1, RNPEP, RNPS1, RPA1, RPA2, RPL10, RPL10A, RPL11, RPL12, RPL13, RPL14, RPL15, RPL18, RPL18A, RPL19, RPL21, RPL22, RPL23, RPL23A, RPL24, RPL27, RPL27A, RPL28, RPL29, RPL3, RPL30, RPL31, RPL32, RPL34, RPL35, RPL35A, RPL36, RPL37A, RPL38, RPL4, RPL5, RPL6, RPL7, RPL7A, RPL7L1, RPL8, RPL9, RPLP2, RPN1, RPN2, RPP30, RPRD1A, RPS11, RPS12, RPS13, RPS14, RPS15A, RPS16, RPS17, RPS18, RPS19, RPS2, RPS20, RPS21, RPS23, RPS24, RPS25, RPS27, RPS27L, RPS28, RPS3, RPS3A, RPS5, RPS6, RPS6KA3, RPS7, RPS8, RPS9, RPSA, RRBP1, RRM1, RRP1, RRP12, RRP1B, RSBN1L, RSL1D1, RSU1, RTCB, RTF1, RTN3, RTN4, RTRAF, RUVBL1, RUVBL2, S100A11, S100A7, SACK1D, SAFB, SAMHD1, SAMM50, SAP130, SAP18, SAP30, SAR1A, SARNP, SART3, SBDS, SCAF4, SCFD1, SCO2, SCRIB, SDE2, SDF4, SDHA, SDHB, SEC13, SEC16A, SEC22B, SEC23A, SEC23IP, SEC24B, SEC24C, SEC31A, SEC63, SEH1L, SERBP1, SERPINH1, SETDB1, SF3A1, SF3A2, SF3A3, SF3B1, SF3B2, SF3B3, SF3B5, SF3B6, SFPQ, SFXN1, SGPL1, SH3GLB1, SH3GLB2, SHMT2, SIAH1, SIN3A, SIRT1, SIRT5, SKIC2, SKIC3, SKP1, SKP2, SLC16A1, SLC25A1, SLC25A10, SLC25A11, SLC25A13, SLC25A3, SLC25A4, SLC25A5, SLC25A6, SLC3A2, SLC7A5, SLFN11, SLIRP, SLTM, SMAP1, SMARCA4, SMARCA5, SMARCB1, SMARCC1, SMARCD2, SMARCE1, SMC1A, SMC2, SMC3, SMC4, SMC5, SMCHD1, SMG7, SMG8, SMU1, SND1, SNRNP200, SNRNP70, SNRPA1, SNRPB2, SNRPC, SNRPD1, SNRPD2, SNRPD3, SNRPF, SNU13, SNW1, SNX1, SNX2, SNX27, SNX3, SNX4, SNX5, SNX6, SNX9, SOD1, SON, SPAG9, SPART, SPCS2, SPR, SPTAN1, SPTBN1, SPTLC1, SRCAP, SRM, SRP14, SRP68, SRP72, SRPK1, SRPRA, SRRM2, SRRT, SRSF1, SRSF10, SRSF11, SRSF3, SRSF4, SRSF6, SRSF7, SRSF9, SSB, SSBP1, SSR1, SSR4, SSRP1, STAG2, STAT1, STAT3, STAU1, STIP1, STK3, STMN1, STOML2, STRAP, STRN, STRN3, STRN4, STT3A, STT3B, STUB1, STX18, SUB1, SUCLA2, SUCLG1, SUGP2, SUGT1, SUMO2, SUPT16H, SUPT5H, SUPT6H, SYMPK, SYNCRIP, TAF15, TAGLN2, TALDO1, TARS1, TARS2, TASOR, TBC1D15, TBC1D4, TBCA, TBCE, TBL2, TBL3, TCAF1, TCERG1, TCOF1, TCP1, TELO2, TFRC, THOC1, THOC2, THOC3, THOC6, THRAP3, THUMPD1, THUMPD3, TIMM44, TIMM50, TIPRL, TK1, TKT, TLE1, TLE3, TLE4, TLE5, TLN1, TMED10, TMEM33, TMEM43, TMPO, TMX1, TNPO1, TOE1, TOP1, TOP2A, TOP2B, TOPBP1, TOR1AIP2, TP53, TP53BP1, TPI1, TPP2, TPR, TRA2A, TRA2B, TRAP1, TRAPPC11, TRAPPC13, TRAPPC3, TRAPPC8, TRIM25, TRIM28, TRIM33, TRIM65, TRIP10, TRIP12, TRIP13, TRMT10C, TRMT1L, TRMT61A, TSC22D3, TSG101, TSR1, TTF2, TTK, TTLL12, TTN, TUBA1B, TUBA1C, TUBB, TUBB2A, TUBB4A, TUBB4B, TUBB6, TUBB8, TUBGCP2, TUBGCP3, TUFM, TUT4, TXLNA, TXLNG, TXN, TXNDC12, TXNDC17, TXNDC5, TYMS, U2AF1, U2AF2, U2SURP, UBA1, UBA2, UBA5, UBA6, UBAP2L, UBE2M, UBE2O, UBE2Q1, UBE2S, UBL4A, UBQLN2, UBR4, UBR5, UBXN4, UCHL1, UCHL5, UFL1, UGGT1, UMPS, UNC45A, UPF1, UQCRC1, UQCRC2, UQCRH, USO1, USP10, USP19, USP24, USP5, USP7, USP9X, UTRN, VAPA, VAPB, VARS1, VAT1, VBP1, VCL, VCP, VDAC1, VDAC2, VDAC3, VIM, VPS11, VPS16, VPS33A, VPS35, VPS4A, WAPL, WARS1, WASF2, WDHD1, WDR1, WDR11, WDR18, WDR26, WDR33, WDR36, WDR41, WDR59, WDR6, WDR62, WDR70, WDR77, WNK1, WRNIP1, XAB2, XPO1, XPO5, XPOT, XRCC1, XRCC5, XRCC6, XRN2, YARS1, YBX1, YBX3, YEATS4, YME1L1, YTHDC1, YTHDF2, YTHDF3, YWHAB, YWHAE, YWHAG, YWHAH, YWHAQ, YWHAZ, ZC3H11A, ZC3H14, ZC3H18, ZC3HAV1, ZFR, ZFYVE16, ZMPSTE24, ZMYM3, ZMYM4, ZNF207, ZNF326, ZRANB2, ZW10

Column: 44319_2023_43_MOESM2_ESM.xlsx-Fig_1B-id_query
Genes (1619): AAK1, AAMDC, AARS1, ABCE1, ABCF1, ABCF2, ABI1, ABRAXAS2, ACACA, ACAT1, ACAT2, ACBD3, ACIN1, ACLY, ACOT7, ACP1, ACTB, ACTL6A, ACTN1, ACTN4, ACTR1A, ACTR2, ADAR, ADD1, ADD2, ADD3, ADI1, ADNP, ADRM1, AFDN, AFG2A, AFG2B, AFG3L2, AGK, AHCY, AHCYL1, AHNAK, AHSA1, AIFM1, AIMP1, AIMP2, AIP, AK2, AKAP1, AKAP8, AKAP8L, AKR1B1, ALDH18A1, ALDH3A2, ALDH7A1, ALDOA, ALKBH4, ALKBH5, ALYREF, ANAPC5, ANAPC7, ANK3, ANKFY1, ANKHD1, ANLN, ANP32A, ANP32B, ANXA11, ANXA2, ANXA5, ANXA6, AP1B1, AP1G1, AP1M1, AP2A1, AP2B1, AP2M1, AP3B1, AP3D1, AP3M1, API5, APOBEC3C, APOL2, APPL1, APRT, AQR, ARCN1, ARGLU1, ARHGAP17, ARHGDIA, ARHGEF1, ARHGEF2, ARHGEF7, ARID1A, ARID2, ARID3A, ARID3B, ARL6IP4, ARMC6, ARPC1A, ARPC3, ARPC4, AS3MT, ASCC3, ASNS, ATAD3A, ATAD3B, ATIC, ATOX1, ATP1A1, ATP1B3, ATP2A2, ATP5F1A, ATP5F1B, ATP5F1C, ATP5ME, ATP5MG, ATP5PB, ATP5PO, ATP6V1A, ATP6V1B2, ATP6V1H, ATXN10, ATXN2, ATXN2L, AUP1, AURKB, BABAM1, BAG2, BAG3, BAG4, BAG6, BASP1, BCAP31, BCAS2, BCCIP, BCLAF1, BCR, BLM, BOLA2, BOP1, BPTF, BRAT1, BRCC3, BRIX1, BSG, BTRC, BUB3, C1QBP, C1orf35, C8orf33, CACYBP, CAD, CALD1, CALM2, CALR, CALU, CAMK2G, CAND1, CANX, CAP1, CAPRIN1, CAPZA1, CAPZA2, CAPZB, CARHSP1, CARM1, CARS1, CASP3, CBR1, CBS, CBX3, CCAR1, CCAR2, CCDC47, CCDC6, CCNT1, CCS, CCT2, CCT3, CCT4, CCT5, CCT6A, CCT7, CCT8, CDC23, CDC27, CDC37, CDC42, CDC42BPB, CDC5L, CDC7, CDC73, CDK1, CDK11B, CDK12, CDK2, CDK4, CDK5, CDK5RAP1, CDK9, CDKN2A, CDKN2AIP, CEBPZ, CELF1, CEP170, CFL1, CHAF1B, CHCHD3, CHD4, CHD8, CHEK1, CHERP, CHLSN, CHMP1A, CHORDC1, CHTF18, CHTOP, CIP2A, CISD3, CIT, CKAP4, CKAP5, CKB, CKMT1A, CLIC1, CLINT1, CLPB, CLTA, CLTB, CLTC, CLUH, CMSS1, CNN3, CNOT1, CNOT2, CNOT6, CNP, COA3, COA7, COASY, COG1, COPA, COPB1, COPB2, COPE, COPG1, COPG2, COPS4, COPS6, COPS7A, CORO1C, COX17, COX4I1, COXFA4, CPD, CPNE1, CPSF1, CPSF2, CPSF3, CPSF6, CPSF7, CPVL, CREBBP, CRKL, CRNKL1, CS, CSDE1, CSE1L, CSK, CSNK1E, CSNK2A1, CSNK2A2, CSNK2B, CSRP2, CSTB, CSTF1, CSTF2, CSTF3, CTBP2, CTDP1, CTH, CTNND1, CTPS1, CTPS2, CTR9, CTSB, CTSD, CTTN, CUL1, CUL2, CUL4B, CWC15, CWF19L1, CYC1, CYFIP1, DAP3, DARS1, DBN1, DCAF8, DCD, DCP1A, DCP1B, DCTN1, DCTN2, DCTPP1, DCUN1D5, DDB1, DDOST, DDX1, DDX10, DDX17, DDX20, DDX21, DDX23, DDX24, DDX27, DDX39B, DDX3X, DDX41, DDX42, DDX46, DDX47, DDX5, DDX50, DDX52, DDX54, DDX56, DDX6, DFFA, DHFR, DHX15, DHX16, DHX30, DHX9, DIABLO, DIAPH1, DIDO1, DIS3, DKC1, DLAT, DLD, DLST, DMAP1, DNAAF5, DNAJA1, DNAJA2, DNAJA3, DNAJB1, DNAJB6, DNAJC10, DNAJC7, DNAJC8, DNM1L, DNM2, DNMT1, DNPEP, DNPH1, DOCK7, DPM1, DPP9, DPYSL2, DPYSL3, DPYSL5, DRG1, DSG1, DSG2, DSP, DSTN, DTL, DUT, DVL2, DYNC1H1, DYNC1I2, DYNC1LI1, DYNC2H1, DYNLL1, DYNLRB1, EBNA1BP2, ECPAS, EDC3, EDC4, EEF1B2, EEF1D, EEF1E1, EEF1G, EEF2, EFTUD2, EHMT1, EIF1AX, EIF2AK2, EIF2AK4, EIF2B3, EIF2B4, EIF2B5, EIF2S1, EIF2S2, EIF2S3, EIF3A, EIF3B, EIF3C, EIF3D, EIF3E, EIF3F, EIF3G, EIF3H, EIF3I, EIF3J, EIF3K, EIF3L, EIF4A1, EIF4A3, EIF4B, EIF4E, EIF4G1, EIF4G2, EIF4H, EIF5A, EIF5B, EIF6, ELAVL1, ELOB, ELOC, ELP1, ELP3, EMD, EML4, ENAH, ENO1, ENY2, EPB41, EPB41L2, EPB41L3, EPB41L5, EPPK1, EPRS1, ERCC2, ERCC3, ERH, ERLIN1, ERLIN2, ERP29, ERP44, ESD, ESYT1, ESYT2, ETFA, ETFB, EWSR1, EXOC3, EXOC4, EXOC6, EXOC8, EXOSC1, EXOSC10, EXOSC4, EXOSC5, EXOSC7, EXOSC9, EZR, FABP5, FAF1, FAF2, FAHD2A, FAM120A, FANCI, FARSA, FARSB, FASN, FASTKD4, FBL, FBXL3, FBXO22, FBXO3, FDPS, FEN1, FHL1, FIGNL1, FKBP10, FKBP4, FKBP8, FLII, FLNA, FLNB, FLNC, FLOT1, FLOT2, FLYWCH2, FMR1, FN3KRP, FNDC3A, FOXK1, FRG1, FTSJ3, FUBP1, FUBP3, FXR1, FXR2, G3BP1, G3BP2, GADD45GIP1, GAK, GANAB, GAPDH, GAPVD1, GART, GATAD2A, GATAD2B, GBF1, GCAT, GCN1, GDI2, GEMIN4, GEMIN5, GET3, GFPT1, GIGYF2, GLG1, GLO1, GLOD4, GLRX3, GLUD1, GLUL, GMDS, GMPPA, GMPS, GNAI3, GNAS, GNB1, GNB1L, GNL3, GOLGA4, GOLM2, GPATCH4, GPHN, GPN1, GPS1, GPX1, GPX4, GRB2, GRWD1, GSPT1, GSTM3, GSTP1, GTF2I, GTF3C1, GTF3C2, GTF3C3, GTF3C4, GTF3C5, GTPBP1, GTPBP4, H1-0, H1-10, H1-2, H2AC12, H2AZ2, H2BC15, H3-3B, H4C1, HACD3, HACL1, HACL2, HADHA, HADHB, HAGH, HAUS1, HAUS3, HAUS5, HAX1, HBA2, HBB, HCFC1, HDAC1, HDAC2, HDAC6, HDGF, HDHD5, HDLBP, HELZ, HGH1, HINT1, HK1, HK2, HMGB1, HMGB2, HMGN2, HMOX1, HNRNPA0, HNRNPA1, HNRNPA2B1, HNRNPA3, HNRNPAB, HNRNPC, HNRNPD, HNRNPDL, HNRNPF, HNRNPH1, HNRNPH2, HNRNPH3, HNRNPK, HNRNPL, HNRNPLL, HNRNPM, HNRNPR, HNRNPU, HNRNPUL1, HNRNPUL2, HPRT1, HPS6, HSD17B10, HSD17B4, HSDL1, HSDL2, HSP90AA1, HSP90AB1, HSP90B1, HSPA1B, HSPA2, HSPA4, HSPA4L, HSPA5, HSPA6, HSPA8, HSPA9, HSPB1, HSPB8, HSPBP1, HSPD1, HSPE1, HSPH1, HTATSF1, HTT, HUWE1, IARS1, IBA57, IDH2, IDH3A, IDH3B, IGBP1, IGF2BP1, IGF2BP2, IGF2BP3, IGF2R, IK, ILF2, ILF3, ILK, ILKAP, IMMT, IMPDH2, INA, INPPL1, INTS13, INTS3, IPO5, IPO9, IQGAP1, IQGAP2, IQGAP3, IQSEC1, IRAK1, IRS4, ISCU, JUP, KARS1, KATNB1, KDM1A, KDM3B, KHDRBS1, KHSRP, KIF11, KIF1A, KIF23, KIF2A, KIF2C, KIF4A, KIF5B, KIFC1, KLC1, KPNA2, KPNB1, KPRP, KRI1, KRT18, KTN1, LANCL1, LANCL2, LARP1, LARP4B, LARS1, LAS1L, LBR, LCMT2, LDHA, LDHB, LGALS7, LIG3, LIMS1, LLGL1, LMAN1, LMNA, LMNB1, LMNB2, LONP1, LRBA, LRCH2, LRCH3, LRP1, LRPPRC, LRRC40, LRRC47, LRRC59, LSM12, LSM14A, LSM4, LTA4H, LUC7L2, LUC7L3, LYAR, LYPLA2, MACROH2A1, MACROH2A2, MAD2L1, MAEA, MAGED1, MAGED2, MAGOH, MAP1B, MAP1S, MAP2K2, MAP4, MAP4K4, MAP7, MAPRE2, MARCKS, MARCKSL1, MAT2A, MATR3, MBD3, MCCC2, MCM10, MCM2, MCM3, MCM4, MCM5, MCM6, MCM7, MCMBP, MDC1, MDH1, MDH2, MDN1, MED1, MED16, MED17, MEPCE, METAP2, METTL2B, METTL3, MGMT, MID1, MIF, MKRN2, MLF2, MMS19, MOGS, MOV10, MPP2, MPRIP, MRE11, MRPL11, MRPL15, MRPL37, MRPL38, MRPL39, MRPL48, MRPS16, MRPS17, MRPS22, MRPS23, MRPS26, MRPS27, MRPS31, MRPS5, MRPS7, MRTO4, MSH2, MSH6, MSI2, MSRB2, MSRB3, MTA1, MTA2, MTCH1, MTCH2, MTDH, MTHFD1, MTHFD1L, MTHFD2, MTPN, MTR, MTREX, MYBBP1A, MYCBP, MYCBP2, MYEF2, MYH10, MYH14, MYH9, MYL12A, MYL6, MYO18A, MYO1B, MYO6, NAA10, NAA15, NACA, NAMPT, NAP1L1, NAP1L4, NASP, NAT10, NBN, NCAPD2, NCAPG, NCAPG2, NCAPH, NCBP3, NCKAP1, NDRG1, NDUFA13, NDUFA5, NDUFA6, NDUFA8, NDUFAF4, NDUFB4, NDUFS1, NDUFS2, NEDD1, NEFM, NEK9, NELFB, NF1, NFXL1, NISCH, NKAP, NKRF, NKTR, NME1, NMT1, NOB1, NOC2L, NOC3L, NOC4L, NOL9, NOLC1, NOMO1, NONO, NOP2, NOP56, NOP58, NPEPPS, NPM1, NPM3, NSA2, NSUN2, NT5C3B, NT5DC2, NTPCR, NUCLEOLIN, NUDC, NUDCD3, NUDT16L1, NUFIP2, NUMA1, NUP107, NUP133, NUP153, NUP155, NUP160, NUP205, NUP210, NUP214, NUP37, NUP50, NUP54, NUP88, NUP93, NUP98, NXF1, OAT, OCRL, OGFR, OGT, OPA1, OSBP, OSBPL8, OTUD4, P4HA1, P4HA2, P4HB, PA2G4, PAAF1, PABPC1, PABPC4, PABPN1, PACSIN2, PAF1, PAICS, PALLD, PANK4, PAPOLA, PARK7, PARP1, PAXIP1, PBDC1, PBK, PBRM1, PCBP1, PCBP2, PCMT1, PCNA, PDCD11, PDCD2L, PDCD6IP, PDHA1, PDHB, PDHX, PDIA3, PDIA4, PDIA6, PDLIM5, PDS5A, PDS5B, PDXDC1, PEF1, PELO, PELP1, PES1, PFAS, PFDN2, PFDN6, PFKL, PFKM, PFKP, PFN1, PFN2, PGAM1, PGAM5, PGD, PGK1, PGLS, PHB1, PHB2, PHF3, PHF5A, PHGDH, PHKA1, PIK3R2, PIN1, PITHD1, PITPNB, PITRM1, PKM, PKN2, PKP2, PLCG1, PLEC, PLOD1, PLPBP, PLRG1, PLS3, PM20D2, PML, PMPCB, PNN, POGZ, POLA1, POLA2, POLD1, POLDIP2, POLDIP3, POLE, POLR1B, POLR1C, POLR1E, POLR2A, POLR2B, POLR2E, POLR2H, POLR3A, POLR3E, POLRMT, POM121C, PPA1, PPAT, PPFIA1, PPHLN1, PPIA, PPIB, PPIG, PPIL4, PPM1G, PPP1CB, PPP2CA, PPP2R1A, PPP2R2A, PPP3CA, PPP6C, PPP6R3, PPT1, PRDX1, PRDX2, PRDX3, PRDX4, PRDX5, PRDX6, PREB, PRIM1, PRIM2, PRKAR2A, PRKCSH, PRKDC, PRMT1, PRMT3, PRMT5, PRP4K, PRPF19, PRPF31, PRPF38A, PRPF4, PRPF40A, PRPF6, PRPF8, PRPS1, PRRC2C, PSAT1, PSMA1, PSMA2, PSMA3, PSMA4, PSMA5, PSMA6, PSMA7, PSMB1, PSMB2, PSMB4, PSMB5, PSMB6, PSMC1, PSMC2, PSMC3, PSMC4, PSMC5, PSMC6, PSMD1, PSMD10, PSMD11, PSMD12, PSMD13, PSMD14, PSMD2, PSMD3, PSMD4, PSMD6, PSMD7, PSMD8, PSME1, PSME3, PTBP1, PTGES3, PTK2, PTMA, PTPN11, PTPN13, PTPN23, PTPRF, PUF60, PUM1, PURA, PUSL1, PYCR1, PYCR2, PYGL, QKI, QPRT, QRICH1, RAB11A, RAB3GAP1, RAB3GAP2, RAB5C, RABGAP1, RABL6, RAC1, RACK1, RAD21, RAD23B, RAD50, RADX, RAE1, RAF1, RALGAPB, RALY, RAN, RANBP1, RANBP2, RANGAP1, RARS1, RAVER1, RBBP4, RBBP7, RBFOX2, RBM12, RBM14, RBM22, RBM25, RBM26, RBM28, RBM39, RBM4, RBM8A, RBMX, RBX1, RCC2, RCHY1, RCN1, RCN2, RDH13, RECQL, RELA, RFC1, RFC2, RFC3, RFC5, RHOT2, RIF1, RING1, RIOX2, RIPK1, RNASEH2A, RNF126, RNF213, RNF5, RNGTT, RNH1, RNPEP, RNPS1, RPA1, RPA2, RPL10, RPL10A, RPL11, RPL12, RPL13, RPL13A, RPL14, RPL15, RPL17, RPL18, RPL18A, RPL19, RPL21, RPL22, RPL23, RPL23A, RPL24, RPL26, RPL27, RPL27A, RPL28, RPL29, RPL3, RPL30, RPL31, RPL32, RPL34, RPL35, RPL35A, RPL36, RPL36A, RPL37A, RPL38, RPL4, RPL5, RPL6, RPL7, RPL7A, RPL7L1, RPL8, RPL9, RPLP0, RPLP2, RPN1, RPN2, RPP30, RPRD1A, RPS10, RPS11, RPS12, RPS13, RPS14, RPS15A, RPS16, RPS17, RPS18, RPS19, RPS2, RPS20, RPS21, RPS23, RPS24, RPS25, RPS26, RPS27, RPS27A, RPS27L, RPS28, RPS3, RPS3A, RPS4X, RPS5, RPS6, RPS6KA3, RPS7, RPS8, RPS9, RPSA, RRBP1, RRM1, RRP1, RRP12, RRP1B, RSBN1L, RSL1D1, RSU1, RTCB, RTF1, RTN3, RTN4, RTRAF, RUVBL1, RUVBL2, S100A11, S100A7, SACK1D, SAFB, SALL2, SAMHD1, SAMM50, SAP130, SAP18, SAP30, SAR1A, SARNP, SART3, SBDS, SCAF4, SCFD1, SCO2, SCRIB, SDE2, SDF4, SDHA, SDHB, SEC13, SEC16A, SEC22B, SEC23A, SEC23IP, SEC24B, SEC24C, SEC31A, SEC63, SEH1L, SELENOH, SENP3, SERBP1, SERPINH1, SET, SETDB1, SF3A1, SF3A2, SF3A3, SF3B1, SF3B2, SF3B3, SF3B5, SF3B6, SFPQ, SFXN1, SGPL1, SH3GLB1, SH3GLB2, SHC1, SHMT2, SIAH1, SIN3A, SIRT1, SIRT5, SKIC2, SKIC3, SKP1, SKP2, SLC16A1, SLC25A1, SLC25A10, SLC25A11, SLC25A13, SLC25A22, SLC25A3, SLC25A4, SLC25A5, SLC25A6, SLC3A2, SLC7A5, SLFN11, SLIRP, SLTM, SMAP1, SMARCA4, SMARCA5, SMARCB1, SMARCC1, SMARCD2, SMARCE1, SMC1A, SMC2, SMC3, SMC4, SMC5, SMCHD1, SMG7, SMG8, SMN2, SMU1, SND1, SNRNP200, SNRNP40, SNRNP70, SNRPA1, SNRPB2, SNRPC, SNRPD1, SNRPD2, SNRPD3, SNRPF, SNRPN, SNU13, SNW1, SNX1, SNX2, SNX27, SNX3, SNX4, SNX5, SNX6, SNX9, SOD1, SON, SPAG9, SPART, SPCS2, SPR, SPTAN1, SPTBN1, SPTLC1, SRCAP, SRGAP2, SRM, SRP14, SRP68, SRP72, SRP9, SRPK1, SRPRA, SRRM2, SRRT, SRSF1, SRSF10, SRSF11, SRSF3, SRSF4, SRSF6, SRSF7, SRSF9, SSB, SSBP1, SSR1, SSR4, SSRP1, ST13, STAG2, STAT1, STAT3, STAU1, STIP1, STK3, STMN1, STOML2, STRAP, STRN, STRN3, STRN4, STT3A, STT3B, STUB1, STX18, SUB1, SUCLA2, SUCLG1, SUGP2, SUGT1, SUMO2, SUPT16H, SUPT5H, SUPT6H, SYMPK, SYNCRIP, TAF15, TAGLN2, TALDO1, TARDBP, TARS1, TARS2, TASOR, TBC1D15, TBC1D4, TBCA, TBCE, TBL2, TBL3, TCAF1, TCERG1, TCOF1, TCP1, TELO2, TFRC, THOC1, THOC2, THOC3, THOC6, THRAP3, THUMPD1, THUMPD3, TIMM44, TIMM50, TIPRL, TK1, TKT, TLE1, TLE3, TLE4, TLE5, TLN1, TMED10, TMEM33, TMEM43, TMPO, TMX1, TNPO1, TOE1, TOP1, TOP2A, TOP2B, TOPBP1, TOR1AIP2, TP53, TP53BP1, TPI1, TPM3, TPP2, TPR, TRA2A, TRA2B, TRAP1, TRAPPC11, TRAPPC12, TRAPPC13, TRAPPC3, TRAPPC8, TRIM25, TRIM28, TRIM33, TRIM65, TRIP10, TRIP12, TRIP13, TRMT10C, TRMT1L, TRMT61A, TRPV1, TSC22D3, TSG101, TSR1, TTF2, TTK, TTLL12, TTN, TUBA1B, TUBA1C, TUBB, TUBB2A, TUBB4A, TUBB4B, TUBB6, TUBB8, TUBG1, TUBGCP2, TUBGCP3, TUFM, TUT4, TXLNA, TXLNG, TXN, TXNDC12, TXNDC17, TXNDC5, TYMS, U2AF1, U2AF2, U2SURP, UBA1, UBA2, UBA5, UBA6, UBAP2L, UBE2M, UBE2N, UBE2O, UBE2Q1, UBE2S, UBL4A, UBQLN2, UBR4, UBR5, UBXN4, UCHL1, UCHL5, UFL1, UGGT1, UMPS, UNC45A, UPF1, UQCRC1, UQCRC2, UQCRH, USO1, USP10, USP19, USP24, USP5, USP7, USP9X, UTRN, VAPA, VAPB, VARS1, VAT1, VBP1, VCL, VCP, VDAC1, VDAC2, VDAC3, VIM, VPS11, VPS16, VPS33A, VPS35, VPS4A, WAPL, WARS1, WASF2, WDHD1, WDR1, WDR11, WDR18, WDR26, WDR33, WDR36, WDR41, WDR59, WDR6, WDR62, WDR70, WDR77, WNK1, WRNIP1, XAB2, XPO1, XPO5, XPOT, XRCC1, XRCC5, XRCC6, XRN2, YARS1, YBX1, YBX3, YEATS4, YME1L1, YTHDC1, YTHDF2, YTHDF3, YWHAB, YWHAE, YWHAG, YWHAH, YWHAQ, YWHAZ, ZC3H11A, ZC3H14, ZC3H18, ZC3HAV1, ZFR, ZFYVE16, ZMPSTE24, ZMYM3, ZMYM4, ZNF207, ZNF326, ZRANB2, ZW10
